Paper: PMC6156255
Gene lists read by software from the paper's tables and supplementary files (Rummagene). Names were converted to human gene symbols, whatever the organism studied; row order is not kept.

Column: fimmu-09-02087.nxml--Antibody
Caption: (Invitrogen, cat# L34962) and subsequently a cocktail of flourochrome-conjugated monoclonal antibodies (list in Table **1**)  Antibodies used to label dendritic cells and T cellsCLEC9ACD25I-A/I-ECD44CD14CD69CD80CD62LCD8aCD3NK1.1L-y-6GB220CD209CD122TCRβCD11cCD196F4/80 like receptorCD127CD11bBST2CD19CD4
Genes (14): BST2, CCR6, CD14, CD19, CD209, CD4, CD44, CD69, CD80, CLEC9A, IL2RB, IL7R, PTPRC, SELL
